Paper: PMC4664757 (part 2 of 13)
Source: Rummagene, which extracts columns of genes from supplementary tables. Genes are given as human symbols even where the study used another organism, and not in the table's order.

Column: mmc2.xlsx-R3H7_21-Human_Gene
Genes (664): AASS, ABCA13, ABCB1, ABCB4, ABCB5, ABCB8, ABCF2, ABCG1, ACTL6B, ACTR3B, ACTR3C, ADAM22, ADAMTS5, ADAP1, ADARB1, ADCK2, ADCY1, ADCYAP1R1, AEBP1, AGAP3, AGBL3, AGK, AGMO, AGPAT3, AHCYL2, AHR, AIMP2, AIRE, AKAP9, AKR1B10, AKR1B15, AKR1D1, AMPH, ANKIB1, ANKMY2, ANKRD7, ANLN, AOAH, APP, ARHGEF5, ARMC10, ARPC1A, ASB10, ASB15, ASB4, ASZ1, ATG9B, ATP5MF, ATP5MF-PTCD1, ATP5PF, ATP5PO, ATP6V0A4, ATXN7L1, AUTS2, AVL9, B3GALT5, BACE2, BACH1, BAIAP2L1, BAZ1B, BBS9, BCAP29, BET1, BLVRA, BMPER, BRAF, BRWD1, BTG3, BUD31, BZW2, C1GALT1, C2CD2, C7orf33, CACNA2D1, CADPS2, CALCR, CALD1, CALN1, CALU, CAMK2B, CAPZA2, CARD11, CASD1, CAV1, CAV2, CBLL1, CBR1, CBR3, CBS, CCDC126, CCDC136, CCDC146, CCM2, CD36, CDCA7L, CDHR3, CDK13, CDK14, CDK6, CEP41, CFAP298, CFAP410, CFAP69, CFTR, CHAF1B, CHCHD3, CHLSN, CHN2, CHODL, CHPF2, CHRM2, CLCN1, CLDN12, CLDN14, CLEC2L, CLEC5A, CLIC6, CLIP2, CNOT4, CNPY1, CNTNAP2, COA1, COBL, COG5, COL18A1, COL26A1, COL28A1, COPG2, COX19, CPA2, CPA4, CPA5, CPED1, CPSF4, CPVL, CRCP, CREB3L2, CREB5, CRHR2, CROT, CRPPA, CRYZL1, CTTNBP2, CUL1, CUX1, CXADR, CYCS, CYP2W1, CYP3A4, CYP3A43, CYP3A5, CYP3A7, CYP3A7-CYP3A51P, CYTH3, CYYR1, DAGLB, DBF4, DDC, DENND11, DENND2A, DGKB, DGKI, DLD, DLX6, DMTF1, DNAAF5, DNAH11, DNAJB6, DNAJC2, DOCK4, DOP1B, DPP6, DPY19L1, DSCAM, DUS4L, DYNC1I1, DYNC2I1, DYRK1A, EEPD1, EFCAB10, EGFR, EIF2AK1, EIF3B, ELAPOR2, ELMO1, ELN, EN2, EPCIP, EPDR1, EPHB6, ERG, ERV3-1, ESYT2, ETS2, ETV1, EVA1C, EVX1, EXOC4, EZH2, FAM133B, FAM180A, FAM185A, FAM20C, FAM220A, FAM221A, FAM3B, FAM3C, FASTKD4, FBXL13, FBXL18, FIGNL1, FKBP14, FKBP6, FKBP9, FLNC, FMC1-LUC7L2, FOXK1, FOXP2, FSCN1, GABPA, GALNT11, GALNT17, GALNTL5, GART, GATAD1, GCK, GET1, GIMAP1, GIMAP1-GIMAP5, GIMAP2, GIMAP5, GIMAP8, GLCCI1, GLI3, GNA12, GNAI1, GNAT3, GNGT1, GPNMB, GPR22, GRB10, GRID2IP, GRIK1, GRM3, GRM8, GSAP, GSDME, GTPBP10, GUSB, H2AZ2, HDAC9, HECW1, HEPACAM2, HERPUD2, HGF, HIBADH, HIP1, HIPK2, HLCS, HMGN1, HNRNPA2B1, HOXA1, HOXA10, HOXA11, HOXA2, HOXA3, HOXA9, HSF2BP, HTR5A, HUNK, HUS1, HYCC1, ICA1, IFNAR1, IFNGR2, IFRD1, IFT56, IGF2BP3, IGFBP1, IGSF5, IKZF1, IL10RB, IMMP2L, ING3, INHBA, INSIG1, INTS1, IQCE, IQUB, ITGB2, ITGB8, ITPRID1, ITSN1, JAM2, JAZF1, KBTBD2, KCND2, KCNE1, KCNJ15, KCNJ6, KCP, KDELR2, KDM7A, KIAA1549, KLHDC10, KLHL7, KLRG2, KMT2C, KMT2E, KPNA7, KRIT1, LAMB1, LAMB4, LANCL2, LCA5L, LFNG, LHFPL3, LIMK1, LIPI, LMBR1, LMTK2, LOC728743, LRGUK, LRRC4, LRRC61, LRRC72, LRRD1, LSM8, LSMEM1, LTN1, LUC7L2, MACC1, MAD1L1, MAGI2, MALSU1, MAP3K7CL, MATCAP2, MDFIC, MEOX2, MEST, MET, METTL27, METTL2B, MGAM, MINDY4, MIOS, MIS18A, MKLN1, MKRN1, MMD2, MORC3, MRAP, MRPS6, MTERF1, MTPN, MTURN, MUC12, MUC17, MUC3A, MX1, MX2, MYO1G, NACAD, NAPEPLD, NCAM2, NCAPG2, NDUFA5, NDUFV3, NFE2L3, NIPSNAP2, NME8, NOBOX, NOD1, NOM1, NOS3, NPC1L1, NPSR1, NPVF, NPY, NRCAM, NRF1, NRIP1, NUB1, NUDCD3, NUP205, NUP42, NXPH1, NYAP1, OGDH, OLIG2, OPN1SW, OR2A25, OR6V1, OR9A2, ORC5, OSBPL3, PARP12, PAX4, PAXBP1, PAXIP1, PCLO, PCOLCE, PCP4, PDE1C, PDE9A, PDIA4, PDXK, PEX1, PHF14, PHTF2, PIK3CG, PKD1L1, PKNOX1, PLEKHA8, PLXNA4, PMS2, PNPLA8, PODXL, POLR2J2, POLR2J3, POM121, POM121C, POMZP3, PON1, PON2, PON3, POR, POT1, POTED, POU6F2, PPP1R17, PPP1R3A, PPP1R9A, PRDM15, PRKAG2, PRKAR1B, PRKAR2B, PRR15, PRSS1, PSMC2, PTN, PTPN12, PTPRN2, PTPRZ1, PURB, PUS7, PWP2, RAB19, RABGEF1, RAC1, RADIL, RALA, RAPGEF5, RASA4, RASA4B, RBM28, RBM33, RBM48, RCAN1, RELN, REPIN1, RHBDD2, RHEB, RINT1, RIPK4, RIPPLY3, RNF133, RNF216, RNF32, RPA3, RRP1B, RSBN1L, RUNDC3B, RUNX1, RWDD2B, SAMSN1, SAMTOR, SAP25, SCAF4, SCIN, SCRN1, SDHAF3, SDK1, SEC61G, SEM1, SEMA3A, SEMA3C, SEMA3D, SEMA3E, SETD4, SFRP4, SH3BGR, SIM2, SKAP2, SLC13A1, SLC13A4, SLC25A13, SLC25A40, SLC26A3, SLC26A4, SLC26A5, SLC29A4, SLC35B4, SLC37A1, SLC37A3, SLC4A2, SLC5A3, SLX9, SMARCD3, SMIM11, SMIM30, SMO, SMURF1, SND1, SNX10, SNX13, SOD1, SON, SP4, SPAM1, SPDYE2, SPDYE2B, SPDYE3, SPDYE5, SPDYE8, SPMIP4, SPMIP7, SRI, SRPK2, SRRM3, SSBP1, SSMEM1, ST7, STARD3NL, STEAP1, STEAP1B, STEAP2, STEAP4, STK17A, STK31, STRA8, STRIP2, STYXL1, SUGCT, SUMF2, SUN1, SUN3, SVOPL, SYNJ1, SYPL1, TAX1BP1, TBX20, TBXAS1, TCAF1, TCAF2, TCP10L, TECPR1, TES, TEX47, TFEC, TFF2, TFPI2, TFR2, THAP5, THSD7A, TIAM1, TMEM130, TMEM140, TMEM168, TMEM176A, TMEM176B, TMEM178B, TMEM196, TMEM209, TMEM225B, TMEM243, TMEM50B, TMEM60, TMPRSS15, TMPRSS2, TNPO3, TNRC18, TNS3, TOMM7, TPK1, TPST1, TRA2A, TRAPPC10, TRIL, TRIM24, TRIM4, TRIM50, TRPM2, TRPV5, TRRAP, TSGA13, TSPAN12, TSPAN13, TSPAN33, TSPEAR, TTC3, TYW1, TYW1B, UBASH3A, UBE2H, UBE3C, UBN2, UFSP1, UMAD1, UMODL1, UPK3B, UPK3BL1, URB1, URGCP, URGCP-MRPS24, USP16, USP25, USP42, VKORC1L1, VOPP1, VPS26C, VPS37D, VPS41, VPS50, VSTM2A, VWC2, VWDE, WASL, WDR4, WDR91, WEE2, WIPF3, WIPI2, WNT16, WNT2, XRCC2, YAE1, YWHAG, ZAN, ZC3HAV1, ZC3HAV1L, ZC3HC1, ZDHHC4, ZKSCAN5, ZNF117, ZNF12, ZNF273, ZNF277, ZNF282, ZNF398, ZNF425, ZNF713, ZNF716, ZNF736, ZNF746, ZNF777, ZNF783, ZNF800, ZNF804B, ZNF853, ZNHIT1, ZNRF2, ZPBP, ZSCAN25

Column: mmc2.xlsx-R3H7_21-Chinese; mmc2.xlsx-R3H7_21-Human
Genes (144): ABCB1, ACTL6B, ACTR3B, AGK, ANKIB1, ANKMY2, ASZ1, ATP5PO, AVL9, BACH1, BAZ1B, BCAP29, BLVRA, BTG3, BZW2, C2CD2, CALU, CAPZA2, CAV1, CAV2, CBR3, CCDC126, CCM2, CD36, CDCA7L, CDK6, CFTR, CHCHD3, CHN2, CLDN12, CLDN14, COA1, COX19, CTTNBP2, CYP3A4, CYP3A43, CYP3A5, CYP3A7, DMTF1, DNAJB6, DNAJC2, DUS4L, DYRK1A, ELAPOR2, ELMO1, EPHB6, EZH2, FAM133B, FAM3C, FKBP14, FOXP2, GABPA, GALNT17, GATAD1, GIMAP2, GPNMB, GPR22, GRB10, GRIK1, GRM8, HECW1, HNRNPA2B1, HTR5A, HYCC1, ICA1, IFNAR1, IFRD1, IMMP2L, ITGB8, KBTBD2, KCND2, KDELR2, KLHL7, KRIT1, LANCL2, LCA5L, LRRC4, LRRC61, MALSU1, MEST, MET, MIOS, MKLN1, MTPN, MX1, MX2, NCAPG2, NDUFA5, NPC1L1, NPSR1, NPY, NUDCD3, NUP42, ORC5, PHTF2, PIK3CG, PKNOX1, PLEKHA8, PNPLA8, POR, PTN, PTPRZ1, PWP2, RAB19, RALA, RAPGEF5, RHEB, RINT1, RNF133, RPA3, RSBN1L, RUNX1, SEMA3C, SETD4, SFRP4, SKAP2, SLC35B4, SNX10, SP4, SRI, SRPK2, SSBP1, ST7, STARD3NL, SYPL1, TAX1BP1, TES, TMEM168, TMEM196, TMEM209, TNPO3, TOMM7, TPST1, TRA2A, TRAPPC10, TRIM24, UBE2H, USP16, VPS26C, VSTM2A, WASL, WEE2, WNT2, YWHAG

Column: mmc2.xlsx-R4H6-Chinese_Gene
Genes (205): ADGB, ADTRP, AGPAT1, AIG1, AKAP12, ANKRD6, ASF1A, BAG2, BAK1, BEND6, BLOC1S5, CAP2, CCDC167, CCHCR1, CCND3, CD2AP, CD83, CD9, CDC40, CDC50A, CDC5L, CDKN1A, CDSN, CENPW, CEP57L1, CLVS2, CMTR1, CNKSR3, CNPY3, CNR1, COL10A1, CRISP1, CYB5R4, CYP39A1, DEFB114, DEK, DHX16, DUSP22, ECHDC1, EEF1E1, EFHC1, ELOVL4, ENPP4, EXOC2, FAM162B, FAXC, FBXL4, FBXO9, FGD2, FIG4, FLOT1, FOXP4, FUT9, GABBR1, GCLC, GFOD1, GINM1, GJA1, GLO1, GLYATL3, GMDS, GMNN, GPX6, GRM1, GSTA1, GSTA2, GSTA3, GSTA4, GTF2H4, GTPBP2, H1-6, HDDC2, HEY2, HFE, HINT3, HS3ST5, IFNGR1, IPCEF1, IRAK1BP1, IRF4, KCNQ5, KCTD20, KHDC1, KIAA0408, KLHL32, LCA5, LMBRD1, LRRC1, LRRC73, LY6G6C, MAD2L1BP, MCHR2, MCM3, MDFI, MEA1, MED23, METTL24, MICB, MLN, MMUT, MOG, MOXD1, MPC1, MRAP2, MRPS18A, MRPS18B, MYLIP, MYO6, NFKBIL1, NFYA, NOL7, NR2E1, NRSN1, NT5DC1, NUDT3, NUP153, NUS1, OPRM1, OR12D2, OR2B3, OSTM1, PACRG, PAK1IP1, PDSS2, PEX3, PHACTR1, PKIB, PLAGL1, PLG, POPDC1, POPDC3, PPIL4, PPP1R11, PREP, PRIM2, PRL, PRR3, PRRC2A, PRSS35, PSMB1, PSMB9, PSMG4, PTK7, QRSL1, RHAG, RMND1, RNASET2, RNF144B, RNF8, RPF2, RPL10A, RPL7L1, RWDD1, SEC63, SERINC1, SERPINB1, SERPINB6, SERPINB9, SHPRH, SLC16A10, SLC17A5, SLC18B1, SLC25A27, SLC35A1, SLC35B3, SLC35F1, SMPD2, SNAP91, SNRNP48, SNX3, SOBP, SOD2, SSR1, STK38, STX7, SUPT3H, SYNCRIP, TAAR1, TAB2, TAPBP, TCP1, TFB1M, TFEB, TMEM170B, TMSB10, TNFAIP3, TPD52L1, TRAF3IP2, TRAM2, TRAPPC3L, TRIM26, TRMT11, TSPYL4, UFL1, UQCC2, UST, VEGFA, VIP, WTAP, XPO5, YIPF3, ZBTB2, ZDHHC14, ZNF322, ZNF451

Column: mmc2.xlsx-R4H6-Human_Gene
Genes (638): ABCC10, ADAT2, ADGB, ADGRB3, ADGRF1, ADGRF4, ADGRF5, ADGRG6, ADTRP, AFDN, AFG1L, AGPAT4, AHI1, AIG1, AK9, AKAP12, AKAP7, AKIRIN2, ALDH8A1, AMD1, ANKRD6, ANKRD66, ANKS1A, ARFGEF3, ARG1, ARHGAP18, ARID1B, ARMC12, ARMC2, ASCC3, ASF1A, ATG5, ATXN1, B3GAT2, BACH2, BCKDHB, BEND3, BEND6, BICRAL, BLOC1S5, BLTP3A, BMP5, BMP6, BPHL, BRD2, BRPF3, BTBD9, BTN1A1, BTN2A1, BTN3A1, BTN3A3, BYSL, C2, C4A, C4B, C4B_2, C6orf118, C6orf132, C6orf136, C6orf163, C6orf47, C6orf52, C6orf58, C6orf89, CAGE1, CALHM4, CAP2, CAPN11, CARMIL1, CASP8AP2, CCDC167, CCDC170, CCHCR1, CCNC, CCND3, CCR6, CD109, CD2AP, CD83, CDC40, CDC50A, CDC5L, CDK19, CDKAL1, CDYL, CENPQ, CENPW, CEP162, CEP43, CEP57L1, CEP85L, CFAP206, CGA, CGAS, CILK1, CLDN20, CLIC1, CLIC5, CLVS2, CMTR1, CNKSR3, COL11A2, COL12A1, COL19A1, COL21A1, COL9A1, COQ3, CPNE5, CRIP3, CRISP1, CRISP2, CRISP3, CUL7, CUL9, CUTA, CYB5R4, CYP39A1, DAAM2, DACT2, DCBLD1, DCDC2, DCPH1, DDO, DDR1, DEF6, DEFB110, DEFB112, DEK, DHX16, DLK2, DLL1, DNAH8, DNPH1, DOP1A, DRC5, DSE, DSP, DST, DTNBP1, DUSP22, E2F3, ECHDC1, ECI2, ECT2L, EEF1A1, EEF1E1, EFHC1, EHMT2, ELOVL2, ELOVL4, ELOVL5, ENPP1, ENPP3, ENPP4, EPB41L2, EPHA7, EPM2A, ERMARD, ERVFRD-1, ESR1, EXOC2, EYA4, EYS, EZR, F13A1, FAM120B, FAM135A, FAM184A, FAM8A1, FANCE, FARS2, FAXC, FBXL4, FBXO5, FBXO9, FGD2, FIG4, FILIP1, FKBP5, FLOT1, FNDC1, FOXO3, FOXP4, FRK, FRMD1, FUCA2, FUT9, FYN, GABBR1, GABRR1, GABRR2, GCLC, GCM1, GCNT2, GFOD1, GFRAL, GJA1, GJB7, GLO1, GLP1R, GLYATL3, GMDS, GMPR, GNL1, GOPC, GPR63, GPRC6A, GPX5, GPX6, GRIK2, GRM1, GRM4, GSTA1, GSTA2, GSTA3, GSTA4, GTF2H5, GUCA1A, H2AC6, H2AC7, H2BC13, H2BC5, H3C11, H3C4, H4C1, HACE1, HBS1L, HCRTR2, HDAC2, HDDC2, HECA, HEY2, HFE, HINT3, HIVEP1, HIVEP2, HLA-DMA, HLA-DMB, HLA-DOA, HLA-DPA1, HLA-DPB1, HLA-DQA2, HLA-F, HMGCLL1, HMGN3, HSPA1B, HTR1B, HTR1E, IBTK, ID4, IFNGR1, IGF2R, IL17A, IL20RA, IL22RA2, ILRUN, IMPG1, IP6K3, IPCEF1, IRAK1BP1, IRF4, ITPR3, IYD, JARID2, KATNA1, KCNK16, KCNK17, KCNK5, KCNQ5, KCTD20, KDM1B, KHDC1, KHDC1L, KHDRBS2, KIAA0408, KIF13A, KIF25, KIF6, KIFC1, KLHL32, KPNA5, L3MBTL3, LAMA2, LAMA4, LATS1, LCA5, LEMD2, LIN28B, LMBRD1, LPA, LRFN2, LRRC1, LRRC73, LTV1, LY86, LYRM4, MAD2L1BP, MAK, MAN1A1, MANEA, MAP3K4, MAP3K5, MAP3K7, MAP7, MAPK14, MAS1, MBOAT1, MCHR2, MCM3, MCM9, MCUR1, MDC1, MDFI, MDGA1, MDN1, ME1, MEA1, MED20, MED23, MEI4, MEP1A, METTL24, MICAL1, MLIP, MLN, MMS22L, MMUT, MOCS1, MOXD1, MPC1, MPIG6B, MRAP2, MRPL14, MRPS10, MRPS18A, MRS2, MSH5, MTCH1, MTCL3, MTFR2, MTHFD1L, MTO1, MTRES1, MTRF1L, MUC22, MYB, MYLIP, MYLK4, MYO6, NCOA7, NCR2, NCR3, NDUFAF4, NEDD9, NFKBIE, NFYA, NHSL1, NKAIN2, NOTCH4, NOX3, NQO2, NR2E1, NRN1, NT5DC1, NT5E, NUDT3, NUP153, NUP43, NUS1, OGFRL1, OPN5, OPRM1, ORC3, PACRG, PACSIN1, PAK1IP1, PAQR8, PBOV1, PDE10A, PDE7B, PDSS2, PEX3, PEX6, PEX7, PGM3, PHACTR1, PHACTR2, PHF1, PHF3, PHIP, PI16, PKHD1, PKIB, PLA2G7, PLAGL1, PLEKHG1, PLG, PLN, PM20D2, PNISR, PNLDC1, PNPLA1, PNRC1, POLH, POPDC1, PPARD, PPIL1, PPIL4, PPIL6, PPP1R14C, PPP2R5D, PRDM1, PRDM13, PREP, PRICKLE4, PRIM2, PRKN, PRL, PRP4K, PRPH2, PRRC2A, PSORS1C1, PTCHD4, PTK7, PTPRK, PXDC1, PXT1, QKI, QRSL1, RAB23, RAB32, RAB44, RANBP9, RARS2, RCAN2, REPS1, REV3L, RFX6, RGS17, RHAG, RIMS1, RIOK1, RIPOR2, RMND1, RNASET2, RNF144B, RNF182, RNF217, RNF8, RNGTT, ROS1, RPF2, RPL7L1, RPS10, RPS10-NUDT3, RPS6KA2, RRAGD, RREB1, RSPH3, RSPH4A, RSPH9, RSPO3, RTN4IP1, RUNX2, RWDD2A, SAMD3, SAMD5, SASH1, SAYSD1, SCAF8, SCGN, SCML4, SCUBE3, SEC63, SENP6, SERAC1, SERINC1, SERPINB1, SERPINB6, SERPINB9, SESN1, SFT2D1, SFTA2, SGK1, SH3BGRL2, SHPRH, SIM1, SIRT5, SLC16A10, SLC17A1, SLC17A2, SLC17A3, SLC17A4, SLC17A5, SLC18B1, SLC22A16, SLC22A23, SLC22A7, SLC25A27, SLC26A8, SLC29A1, SLC2A12, SLC35A1, SLC35B2, SLC35B3, SLC35F1, SLC44A4, SMAP1, SMIM13, SMIM8, SMOC2, SMPD2, SMPDL3A, SNAP91, SNRNP48, SNX14, SNX3, SNX9, SOBP, SOD2, SOX4, SPACA1, SPATS1, SPDEF, SRF, SRPK1, SRSF12, SRSF3, STK38, STMND1, STX11, STX7, STXBP5, SUPT3H, SYCP2L, SYNCRIP, SYNE1, SYNGAP1, SYNJ2, SYTL3, TAAR2, TAB2, TAF8, TAGAP, TBC1D22B, TBC1D32, TBC1D7, TBXT, TCP11, TDRD6, TEAD3, TFAP2A, TFAP2B, TFAP2D, TFB1M, TFEB, THBS2, THEMIS, TIAM2, TINAG, TMEM14A, TMEM14C, TMEM151B, TMEM181, TMEM200A, TMEM217, TMEM244, TMEM63B, TNFAIP3, TNFRSF21, TNXB, TPD52L1, TPMT, TRAF3IP2, TRAM2, TRAPPC3L, TRDN, TREM1, TREM2, TREML1, TREML2, TRERF1, TRIM15, TRIM26, TRIM38, TRIM39-RPP21, TRMT11, TSBP1, TSTD3P, TTBK1, TTK, TTLL2, TUBB2B, TUBE1, TULP1, TULP4, TXLNB, TXNDC5, UBE2J1, UBE3D, UBR2, UNC5CL, UNC93A, UQCC2, USP45, USP49, UST, UTRN, VARS2, VEGFA, VNN1, VNN2, VPS52, VWA7, WASF1, WDR27, WRNIP1, WTAP, XPO5, ZBTB2, ZBTB24, ZC2HC1B, ZC3H12D, ZDHHC14, ZFAND3, ZKSCAN4, ZNF165, ZNF184, ZNF292, ZNF311, ZNF318, ZNF391, ZNF451, ZNF76, ZSCAN12, ZSCAN23, ZSCAN31, ZUP1

Column: mmc2.xlsx-R4H6-Chinese; mmc2.xlsx-R4H6-Human
Genes (148): AIG1, AKAP12, ANKRD6, ASF1A, BEND6, CAP2, CCDC167, CCHCR1, CCND3, CD2AP, CD83, CDC40, CDC50A, CDC5L, CENPW, CEP57L1, CLVS2, CNKSR3, CRISP1, CYB5R4, CYP39A1, DEK, DHX16, DUSP22, ECHDC1, EEF1E1, EFHC1, ELOVL4, ENPP4, EXOC2, FAXC, FBXL4, FBXO9, FGD2, FIG4, FLOT1, FOXP4, FUT9, GABBR1, GCLC, GFOD1, GJA1, GLO1, GLYATL3, GMDS, GPX6, GRM1, GSTA1, GSTA2, GSTA3, GSTA4, HDDC2, HEY2, HFE, HINT3, IFNGR1, IPCEF1, IRAK1BP1, IRF4, KCNQ5, KCTD20, KHDC1, KIAA0408, KLHL32, LCA5, LMBRD1, LRRC1, MAD2L1BP, MCHR2, MCM3, MDFI, MEA1, MED23, MLN, MMUT, MOXD1, MRAP2, MRPS18A, MYLIP, MYO6, NFYA, NR2E1, NT5DC1, NUDT3, NUP153, NUS1, OPRM1, PACRG, PAK1IP1, PDSS2, PEX3, PHACTR1, PKIB, PLAGL1, PLG, POPDC1, PPIL4, PREP, PRIM2, PRL, PRRC2A, PTK7, QRSL1, RHAG, RMND1, RNASET2, RNF144B, RNF8, RPF2, RPL7L1, SEC63, SERINC1, SERPINB1, SERPINB6, SERPINB9, SHPRH, SLC16A10, SLC17A5, SLC25A27, SLC35A1, SLC35B3, SLC35F1, SMPD2, SNAP91, SNRNP48, SNX3, SOBP, SOD2, STK38, STX7, SUPT3H, SYNCRIP, TAB2, TFB1M, TFEB, TNFAIP3, TPD52L1, TRAF3IP2, TRAM2, TRIM26, TRMT11, UST, VEGFA, WTAP, XPO5, ZBTB2, ZDHHC14, ZNF451

Column: mmc2.xlsx-R5H4-Chinese_Gene
Genes (158): ABCE1, ADGRL3, ADH1A, ADH1B, AGA, ALB, ANAPC4, ANKRD50, AP1AR, ARFIP1, ATP8A1, BMPR1B, CBR4, CCNA2, CD38, CDKL2, CHIC2, CLRN2, CNOT6L, COMMD8, COPS4, CPE, CRMP1, CTNNA1, CXCL13, CYP4V2, DCK, DCTD, DHX15, EDNRA, EIF4E, ELMOD2, ELOVL6, ENPEP, EXOC1, FBXO8, FBXW7, FRG1, G3BP2, GAB1, GABRA2, GASK1B, GLRB, GNPDA2, GPM6A, GPR78, GRIA2, GRSF1, GRXCR1, GSTCD, GUCY1B1, HADH, HERC3, HHIP, HNRNPD, HNRNPDL, HPGDS, HS3ST1, HSD17B11, IL15, IL21, INTS12, IRF2, JADE1, JAKMIP1, JCHAIN, KIAA0232, KIT, KLF3, LAMTOR3, LAP3, LCORL, LDB2, LIAS, LRAT, LRRTM2, LSM6, LYAR, MAD2L1, MAPK10, MATR3, METAP1, METTL14, MGST2, MMAA, MND1, MSMO1, MSX1, MTHFD2L, MZB1, NAA15, NDNF, NDST3, NFKB1, NOA1, NOAZFP, NSG1, NUDT9, OCIAD2, ODAM, PAIP2, PAQR3, PARM1, PDLIM3, PLA2G12A, PLAC8, POLR2B, PPID, PPP2R2C, PPP3CA, PROM1, PRSS12, RAB28, RAB33B, RBPJ, RCHY1, RELL1, RHOH, RWDD4, SCD5, SCLT1, SETD7, SGMS2, SLAIN2, SLC25A31, SLC7A11, SMAD1, SMARCA5, SPATA4, SRP72, STAP1, STOX2, STX18, SULT1B1, TACR3, TAPT1, TBC1D1, TBC1D19, TIAM1, TLR1, TLR10, TLR2, TLR3, TMEM144, TMEM156, TMEM165, TMEM184C, TMEM33, TRAM1L1, TSPAN5, UBE2D3, UBE2K, UGDH, UGT2A3, USP38, USP46, VEGFC, WDR19

Column: mmc2.xlsx-R5H4-Human_Gene
Genes (513): AASDH, ABCE1, ABCG2, ABHD18, ABLIM2, ACOX3, ACSL1, ADAD1, ADAM29, ADAMTS3, ADD1, ADGRA3, ADGRL3, ADH1A, ADH1C, ADH5, ADH6, AFAP1, AFF1, AFG2A, AFM, AFP, AIMP1, ALB, ALPK1, AMBN, AMTN, ANAPC10, ANAPC4, ANK2, ANKRD17, ANKRD50, ANTXR2, ANXA10, ANXA3, ANXA5, AP1AR, APBB2, ARAP2, ARFIP1, ARHGAP10, ARHGAP24, ARHGEF38, ARL9, ARLN, ARSJ, ART3, ASB5, ASIC5, ASPNAT, ATP10D, ATP8A1, BANK1, BDH2, BEND4, BLTP1, BMP2K, BMPR1B, BOD1L1, BST1, BTC, C1QTNF7, C4orf17, C4orf33, C4orf51, CAMK2D, CASP3, CASP6, CBR4, CC2D2A, CCDC110, CCDC149, CCDC158, CCSER1, CD38, CDKL2, CDS1, CENPC, CENPE, CENPU, CEP135, CEP44, CFAP299, CFAP96, CFAP99, CFI, CHIC2, CHRNA9, CISD2, CLCN3, CLGN, CLNK, CLOCK, CNGA1, CNOT6L, COL25A1, COPS4, COQ2, CORIN, COX18, COX7B2, CPE, CPEB2, CPZ, CRACD, CRMP1, CSN1S1, CTSO, CXCL1, CXCL13, CYP2U1, CYP4V2, CYTL1, DAPP1, DCAF16, DCHS2, DCK, DCLK2, DCTD, DCUN1D4, DDX60, DDX60L, DHX15, DKK2, DMP1, DNAJB14, DOK7, DSPP, EDNRA, EGF, EIF4E, ELF2, ELMOD2, ELOVL6, EMCN, ENAM, ENOPH1, ENPEP, ENPP6, EPHA5, ERVMER34-1, ETFDH, ETNPPL, EVC, EVC2, EXOC1, FAM114A1, FAM13A, FAM149A, FAM184B, FAM193A, FAM241A, FAM47E, FAM47E-STBD1, FAM53A, FAT1, FAT4, FBXL5, FBXO8, FBXW7, FDCSP, FGF2, FGF5, FGFBP1, FGFR3, FGFRL1, FGG, FHDC1, FHIP1A, FIP1L1, FNIP2, FRAS1, FREM3, FRG1, FRYL, FSTL5, G3BP2, GAB1, GABRA2, GABRA4, GABRB1, GABRG1, GAK, GALNT7, GALNTL6, GASK1B, GATB, GBA3, GC, GLRA3, GLRB, GNRHR, GPM6A, GPRIN3, GRIA2, GRID2, GRK4, GRPEL1, GRXCR1, GSTCD, GUCY1A1, GUF1, GYPB, GYPE, HADH, HAUS3, HERC3, HHIP, HNRNPD, HOPX, HPF1, HPGD, HPGDS, HPSE, HS3ST1, HSD17B11, HSD17B13, HSPA4L, HTT, IBSP, IGFBP7, IL15, ING2, INPP4B, INTS12, INTU, IRF2, JADE1, JAKMIP1, KCNIP4, KCTD8, KDR, KIAA0232, KIT, KLB, KLF3, KLHL2, KLHL5, KLHL8, KLKB1, LAMTOR3, LARP1B, LARP7, LCORL, LDB2, LEF1, LGI2, LIAS, LIMCH1, LIN54, LNX1, LRAT, LRBA, LRP2BP, LRPAP1, LSM6, MAB21L2, MAML3, MAN2B2, MANBA, MAP9, MAPK10, MCUB, MED28, MEPE, METAP1, METTL14, MFSD8, MGARP, MGAT4D, MGST2, MMAA, MMRN1, MND1, MOB1B, MRPL1, MTHFD2L, MTNR1A, MTTP, MUC7, MXD4, MYOZ2, N4BP2, NAA15, NAAA, NAF1, NCAPG, NDNF, NDST3, NDST4, NDUFC1, NEIL3, NEK1, NFKB1, NFXL1, NIPAL1, NKX6-1, NMU, NOA1, NOAZFP, NOCT, NOP14, NPFFR2, NPNT, NPY2R, NR3C2, NSD2, NSUN7, NUDT6, NUDT9, NWD2, ODAPH, OPRPN, OSTC, PACRGL, PAICS, PALLD, PAPSS1, PARM1, PCDH10, PCDH18, PCDH7, PCGF3, PDCL2, PDE5A, PDE6B, PDGFC, PDGFRA, PDLIM3, PDLIM5, PDS5A, PGCKA1, PGM2, PGRMC2, PI4K2B, PIGG, PITX2, PKD2, PLA2G12A, PLAC8, PLK4, PLRG1, POLN, POLR2B, PPA2, PPARGC1A, PPAT, PPEF2, PPP2R2C, PPP3CA, PRDM5, PRIMPOL, PRKG2, PRMT9, PROM1, PRSS12, PRSS48, PTPN13, QDPR, QRFPR, RAB28, RAP1GDS1, RAPGEF2, RASGEF1B, RBM46, RBM47, RBPJ, RCHY1, RELL1, REST, RFC1, RGS12, RHOH, RNF150, RNF175, RNF212, RRH, RXFP1, SCARB2, SCD5, SCFD2, SCLT1, SCOC, SCRG1, SEC24B, SEC24D, SEC31A, SEL1L3, SEPSECS, SETD7, SGMS2, SH3BP2, SH3D19, SH3RF1, SH3TC1, SHROOM3, SLAIN2, SLC10A6, SLC10A7, SLC2A9, SLC30A9, SLC34A2, SLC39A8, SLC4A4, SLC7A11, SLC9B1, SLIT2, SMAD1, SMARCA5, SMARCAD1, SMIM14, SMIM31, SMR3A, SMR3B, SNCA, SNX25, SORBS2, SORCS2, SPARCL1, SPATA18, SPATA4, SPCS3, SPMAP2L, SPMIP2, SPOCK3, SPON2, SPP1, SPRY1, SRD5A3, SRP72, STAP1, STBD1, STIM2, STK32B, STOX2, STPG2, STX18, SULT1E1, SYNPO2, TACR3, TADA2B, TAPT1, TBC1D1, TBC1D14, TBC1D19, TBC1D9, TBCK, TDO2, TEC, TECRL, TENM3, TET2, THAP9, TLL1, TLR10, TLR6, TMA16, TMEM131L, TMEM144, TMEM150C, TMEM154, TMEM156, TMEM165, TMEM175, TMEM184C, TMEM192, TMPRSS11A, TMPRSS11D, TNIP3, TRAPPC11, TRIM2, TRIM60, TRIML1, TRMT10A, TRMT44, TRPC3, TSPAN5, TTC29, TXK, UBA6, UBE2D3, UBE2K, UCHL1, UCP1, UGDH, UGT2A1, UGT2A2, UGT2B4, UGT8, UNC5C, USO1, USP38, USP46, USP53, UVSSA, VEGFC, WDFY3, WDR1, WDR17, WDR19, WFS1, WWC2, YTHDC1, ZBED11, ZBTB49, ZCCHC4, ZFYVE28, ZGRF1, ZNF141, ZNF518B, ZNF595, ZNF718, ZNF827

Column: mmc2.xlsx-R5H4-Chinese; mmc2.xlsx-R5H4-Human
Genes (117): ABCE1, ADGRL3, ADH1A, ALB, ANAPC4, ANKRD50, AP1AR, ARFIP1, ATP8A1, BMPR1B, CBR4, CD38, CDKL2, CHIC2, CNOT6L, COPS4, CPE, CRMP1, CXCL13, CYP4V2, DCK, DCTD, DHX15, EDNRA, EIF4E, ELMOD2, ELOVL6, ENPEP, EXOC1, FBXO8, FBXW7, FRG1, G3BP2, GAB1, GABRA2, GASK1B, GLRB, GPM6A, GRIA2, GRXCR1, GSTCD, HADH, HERC3, HHIP, HNRNPD, HPGDS, HS3ST1, HSD17B11, IL15, INTS12, IRF2, JAKMIP1, KIAA0232, KIT, KLF3, LCORL, LDB2, LIAS, LRAT, LSM6, MAPK10, METAP1, METTL14, MGST2, MMAA, MND1, MTHFD2L, NAA15, NDNF, NDST3, NFKB1, NOAZFP, NUDT9, PARM1, PDLIM3, PLA2G12A, PLAC8, POLR2B, PPP2R2C, PPP3CA, PROM1, PRSS12, RAB28, RBPJ, RCHY1, RELL1, RHOH, SCD5, SCLT1, SETD7, SGMS2, SLAIN2, SLC7A11, SMAD1, SMARCA5, SPATA4, SRP72, STAP1, STOX2, STX18, TACR3, TAPT1, TBC1D1, TBC1D19, TLR10, TMEM144, TMEM156, TMEM165, TMEM184C, TSPAN5, UBE2D3, UBE2K, UGDH, USP38, USP46, VEGFC, WDR19

Column: mmc2.xlsx-R6H5-Chinese_Gene
Genes (203): ADCY2, ADRB2, AGGF1, ANKH, ANKRA2, ANKRD34B, APBB3, ARB2A, ARL15, ARRDC3, ATP6V0E1, BAP1, BRD9, BRIX1, CCDC69, CCNB1, CCNH, CCT5, CDC23, CDC42SE2, CDK7, CDO1, CETN3, CMBL, CNOT6, CNOT8, CPLX2, CRHBP, CSNK1A1, CSNK1G3, CTXN3, CXCL14, CYFIP2, CYSTM1, DAP, DCP2, DCTN4, DDX4, DDX46, DELE1, DEPDC1B, DRD1, DROSHA, DTWD2, DUSP1, EFNA5, ELOVL7, ENC1, EXOC3, FAF2, FAM13B, FAM169A, FAM174A, FAM53C, FAXDC2, FBXL7, FBXW11, FCHO2, FEM1C, FGF1, FGF10, FUNDC1, G3BP1, GABRA1, GABRB2, GABRG2, GFM2, GHR, GIN1, GK5, GLRA1, GLRX, GLT8D1, GNPDA1, GPX3, GRAMD2B, GRIA1, GZMK, HBEGF, HEXB, HNRNPC, HOMER1, HTR1A, IK, IL12B, IL13, IL3, IL6ST, INSYN2B, IRF1, ISOC1, ITGA2, ITK, JAKMIP2, KCNMB1, KCTD16, KIF2A, KLHL3, LCP2, LECT2, LHFPL2, LIX1, LMBRD2, LMNB1, MACROH2A1, MAP1B, MAT2B, MBLAC2, MEF2C, MINAR2, MRPL22, MSX2, MTMR12, MYOZ3, NDFIP1, NDST1, NDUFAF2, NDUFS6, NREP, NUDT12, OTULIN, OTULINL, OXCT1, P4HA2, PCDHB13, PCYOX1L, PDE6A, PDLIM4, PFDN1, PGGT1B, PHAX, PHF7, PHYKPL, PIK3R1, PLCXD3, PPWD1, PSD2, RAB3C, RARS1, RASGEF1C, RBM22, RBM27, RETREG1, RGMB, RGS7BP, RHOBTB3, RIOK2, RNF14, SAP30L, SAR1B, SEMA5A, SETD9, SFXN1, SHISAL2B, SLC12A2, SLC1A3, SLC25A46, SLC30A5, SLC38A9, SLC6A7, SLU7, SMAD5, SNCB, SNX18, SNX2, SNX24, SPINK13, SPOCK1, SQSTM1, SREK1IP1, SRFBP1, SSBP2, ST8SIA4, TAF9, TCOF1, TENT2, TENT4A, THG1L, TICAM2, TMED7, TMED9, TMEM174, TNFAIP8, TPT1, TRAPPC13, TRIM23, TRIM36, TRPC1, TSPAN17, TTC1, TTC33, UBE2B, UBLCP1, UBTD2, UTP15, VDAC1, WDR55, WDR82, YIPF5, ZBED3, ZCCHC10, ZMAT2, ZNF622

Column: mmc2.xlsx-R6H5-Human_Gene
Genes (608): ABLIM3, ACOT12, ACSL6, ACTBL2, ADAM19, ADAMTS12, ADAMTS16, ADAMTS19, ADAMTS2, ADAMTS6, ADCY2, ADGRV1, ADRA1B, AFAP1L1, AFF4, AGGF1, AGXT2, AHRR, ALDH7A1, AMACR, ANKDD1B, ANKH, ANKHD1, ANKHD1-EIF4EBP3, ANKRA2, ANKRD31, ANKRD33B, ANXA6, AP3B1, AP3S1, APC, ARAP3, ARB2A, ARHGAP26, ARHGEF28, ARHGEF37, ARL14EPL, ARL15, ARSB, ARSK, ATG10, ATG12, ATOX1, ATP10B, ATP6V0E1, BASP1, BDP1, BHMT2, BOD1, BRD8, BRD9, BRIX1, BTNL8, C1QTNF2, C5orf15, C5orf22, C5orf24, C5orf46, C5orf47, C5orf52, C5orf58, C5orf63, C6, C7, C9, CAMK2A, CAMK4, CANX, CAPSL, CARD6, CAST, CATSPER3, CCDC112, CCDC125, CCDC127, CCDC152, CCDC69, CCNB1, CCNG1, CCNH, CCNI2, CCNJL, CCNO, CCT5, CD180, CDC20B, CDC23, CDC25C, CDC42SE2, CDH10, CDH12, CDH18, CDH6, CDH9, CDHR2, CDK7, CDKL3, CDO1, CDX1, CEP120, CEP72, CERT1, CETN3, CFAP90, CHD1, CHSY3, CKMT2, CLINT1, CLPTM1L, CLTB, CMBL, CMYA5, CNOT6, CNOT8, COL23A1, COMMD10, CPEB4, CPLANE1, CPLX2, CREBRF, CRHBP, CSF1R, CSNK1A1, CSNK1G3, CTNNA1, CTNND2, CTXN3, CWC27, CXXC5, CYFIP2, CYSTM1, DAB2, DAP, DCP2, DCTN4, DDX4, DDX46, DELE1, DEPDC1B, DHFR, DIAPH1, DIMT1, DMGDH, DMXL1, DNAH5, DNAJC18, DNAJC21, DOCK2, DPYSL3, DRD1, DROSHA, DTWD2, EBF1, ECSCR, EDIL3, EFCAB9, EFNA5, EGFLAM, EIF4E1B, EIF4EBP3, ELL2, ELOVL7, ENC1, EPB41L4A, ERAP1, ERAP2, ERBIN, ERCC8, ERGIC1, ESM1, ETF1, F2R, F2RL1, FABP6, FAF2, FAM114A2, FAM13B, FAM151B, FAM169A, FAM174A, FAM193B, FAM53C, FAM81B, FAT2, FAXDC2, FBN2, FBXL17, FBXL7, FBXO38, FBXW11, FCHO2, FCHSD1, FEM1C, FER, FGF1, FGF10, FGF18, FLT4, FNIP1, FSTL4, FYB1, G3BP1, GABRA1, GABRA6, GABRB2, GABRG2, GABRP, GALNT10, GAPT, GCNT4, GDF9, GDNF, GEMIN5, GFM2, GFPT2, GHR, GIN1, GLRA1, GMCL2, GOLPH3, GPBP1, GPRIN1, GRAMD2B, GRIA1, GRPEL2, GRXCR2, GTF2H2, GTF2H2C, GTF2H2C_2, GZMK, HAPLN1, HARS1, HAVCR1, HCN1, HDAC3, HEXB, HMGCR, HMGXB3, HMHB1, HMMR, HNRNPA0, HOMER1, HRH2, HSD17B4, HSPA4, HSPA9, HTR4, ICE1, IK, IL12B, IL31RA, IL6ST, IL7R, INSYN2B, IPO11, IQGAP2, IRX2, IRX4, ISOC1, ITGA1, ITGA2, ITK, JADE2, JAKMIP2, JMY, KCNIP1, KCNMB1, KCNN2, KCTD16, KDM3B, KIAA0825, KIF20A, KIF2A, KIF3A, KLHL3, LARP1, LARS1, LCP2, LECT2, LHFPL2, LIFR, LIX1, LMBRD2, LMNB1, LNPEP, LPCAT1, LSM11, LVRN, LYRM7, MACIR, MACROH2A1, MAML1, MAN2A1, MAP1B, MAP3K1, MAPK9, MARVELD2, MAST4, MAT2B, MATR3, MCC, MCCC2, MCTP1, MEF2C, MEGF10, MEIKIN, MGAT4B, MIER3, MOCS2, MRNIP, MROH2B, MRPL22, MRPS27, MRPS30, MSH3, MTMR12, MTREX, MTRR, MTX3, MXD3, MYO10, MYOZ3, N4BP3, NADK2, NDFIP1, NDST1, NDUFA2, NDUFAF2, NDUFS4, NEURL1B, NIPAL4, NIPBL, NLN, NME5, NMUR2, NPM1, NPR3, NR2F1, NR3C1, NREP, NRG2, NSD1, NSG2, NSUN2, NUDT12, NUP155, OCLN, OSMR, OTP, OTULIN, OXCT1, P4HA2, PAM, PANK3, PARP8, PCBD2, PCDH12, PCDHA1, PCDHA10, PCDHA11, PCDHA12, PCDHA13, PCDHA2, PCDHA3, PCDHA4, PCDHA5, PCDHA6, PCDHA7, PCDHA8, PCDHA9, PCDHAC1, PCDHAC2, PCDHB14, PCDHB3, PCDHB6, PCDHGA1, PCDHGA10, PCDHGA11, PCDHGA12, PCDHGA2, PCDHGA3, PCDHGA4, PCDHGA5, PCDHGA6, PCDHGA7, PCDHGA8, PCDHGA9, PCDHGB1, PCDHGB2, PCDHGB3, PCDHGB4, PCDHGB5, PCDHGB6, PCDHGB7, PCDHGC3, PCDHGC4, PCDHGC5, PCSK1, PDCD6, PDE4D, PDE6A, PDE8B, PDLIM4, PDZD2, PELO, PFDN1, PGGT1B, PHYKPL, PIK3R1, PJA2, PKD2L2, PLAC8L1, PLCXD3, PLEKHG4B, PLK2, PLPP1, POC5, POLK, POLR3G, PPARGC1B, PPIC, PPIP5K2, PPP2CA, PPP2R2B, PRDM6, PRDM9, PRELID1, PRELID2, PRKAA1, PRLR, PROB1, PRR16, PRRC1, PSD2, PTCD2, PWWP2A, RAB3C, RAD1, RAD17, RAD50, RAI14, RANBP17, RANBP3L, RAPGEF6, RARS1, RASA1, RASGEF1C, RASGRF2, RBM22, RBM27, REEP5, RELL2, RETREG1, RGMB, RGS7BP, RHOBTB3, RICTOR, RIMOC1, RIOK2, RMND5B, RNF130, RNF14, RNF145, RNF180, RNF44, ROPN1L, RUFY1, S100Z, SAP30L, SAR1B, SCAMP1, SEC24A, SEMA5A, SEMA6A, SERINC5, SETD9, SGCD, SGTB, SH3PXD2B, SH3RF2, SH3TC2, SHISAL2B, SHROOM1, SIL1, SIMC1, SKIC3, SKP2, SLC12A2, SLC12A7, SLC1A3, SLC22A4, SLC22A5, SLC25A46, SLC25A48, SLC26A2, SLC27A6, SLC36A1, SLC36A2, SLC36A3, SLC38A9, SLC45A2, SLC6A18, SLC6A19, SLC6A3, SLC6A7, SLC9A3, SLCO4C1, SLCO6A1, SLF1, SLIT3, SLU7, SMAD5, SMIM23, SNCAIP, SNCB, SNX18, SNX2, SNX24, SPARC, SPATA24, SPATA9, SPEF2, SPINK1, SPINK13, SPINK14, SPINK5, SPINK6, SPOCK1, SPRY4, SQSTM1, SRD5A1, SREK1, SREK1IP1, SRFBP1, SRP19, SSBP2, ST8SIA4, STARD4, STC2, STK10, STK32A, SV2C, SYNPO, TARS1, TBC1D9B, TBCA, TCERG1, TCF7, TCOF1, TENM2, TENT2, TENT4A, TERT, TGFBI, THBS4, THG1L, TICAM2, TMCO6, TMED7, TMED7-TICAM2, TMEM167A, TMEM171, TMEM174, TMEM232, TNFAIP8, TNIP1, TNPO1, TRAPPC13, TRIM23, TRIM36, TRIO, TRPC7, TSLP, TTC1, TTC23L, TTC33, TXNDC15, UBE2B, UBE2D2, UBE2QL1, UBTD2, UGT3A1, UIMC1, UNC5A, UQCRQ, UTP15, VCAN, VDAC1, WDR36, WDR41, WDR70, WWC1, XRCC4, YIPF5, YTHDC2, ZBTB35, ZCCHC10, ZFP2, ZFR, ZFYVE16, ZNF346, ZNF354A, ZNF354C, ZNF366, ZNF454, ZNF474, ZNF608, ZSWIM6

Column: mmc2.xlsx-R6H5-Chinese; mmc2.xlsx-R6H5-Human
Genes (157): ADCY2, AGGF1, ANKH, ANKRA2, ARB2A, ARL15, ATP6V0E1, BRD9, BRIX1, CCDC69, CCNB1, CCNH, CCT5, CDC23, CDC42SE2, CDK7, CDO1, CETN3, CMBL, CNOT6, CNOT8, CPLX2, CRHBP, CSNK1A1, CSNK1G3, CTXN3, CYFIP2, CYSTM1, DAP, DCP2, DCTN4, DDX4, DDX46, DELE1, DEPDC1B, DRD1, DROSHA, DTWD2, EFNA5, ELOVL7, ENC1, FAF2, FAM13B, FAM169A, FAM174A, FAM53C, FAXDC2, FBXL7, FBXW11, FCHO2, FEM1C, FGF1, FGF10, G3BP1, GABRA1, GABRB2, GABRG2, GFM2, GHR, GIN1, GLRA1, GRAMD2B, GRIA1, GZMK, HEXB, HOMER1, IK, IL12B, IL6ST, INSYN2B, ISOC1, ITGA2, ITK, JAKMIP2, KCNMB1, KCTD16, KIF2A, KLHL3, LCP2, LECT2, LHFPL2, LIX1, LMBRD2, LMNB1, MACROH2A1, MAP1B, MAT2B, MEF2C, MRPL22, MTMR12, MYOZ3, NDFIP1, NDST1, NDUFAF2, NREP, NUDT12, OXCT1, P4HA2, PDE6A, PDLIM4, PFDN1, PGGT1B, PIK3R1, PLCXD3, PSD2, RAB3C, RARS1, RASGEF1C, RBM22, RBM27, RETREG1, RGMB, RGS7BP, RHOBTB3, RIOK2, RNF14, SAP30L, SAR1B, SEMA5A, SHISAL2B, SLC12A2, SLC1A3, SLC25A46, SLC38A9, SLC6A7, SLU7, SMAD5, SNCB, SNX18, SNX2, SNX24, SPINK13, SPOCK1, SQSTM1, SREK1IP1, SRFBP1, SSBP2, ST8SIA4, TCOF1, TENT2, TENT4A, THG1L, TICAM2, TMED7, TMEM174, TNFAIP8, TRAPPC13, TRIM23, TRIM36, TTC1, TTC33, UBE2B, UBTD2, UTP15, VDAC1, YIPF5, ZCCHC10

Column: mmc2.xlsx-R7H14_15-Chinese_Gene
Genes (243): ABHD2, ABHD4, ADCK1, AHSA1, ALDH1A3, ANP32A, AP1G2, AP3S2, APEX1, AREL1, ARG2, ARHGAP5, ASB7, ATL1, ATP6V1D, BATF, BRMS1L, CA12, CDAN1, CDKN3, CEBPE, CELF6, CGRRF1, CHGA, CHP1, CHRNA7, CIB2, CINP, CIPC, CLPX, CMA1, CNIH1, COCH, COPS2, CORO1C, COX16, COX5A, CPEB1, CPSF2, CTDSPL2, CYP1A1, DAAM1, DAD1, DCAF11, DCAF4, DCAF5, DHRS1, DHRS4, DHRS7, DICER1, DIO2, DIS3L, DLST, DNAL1, DPH6, DTD2, DTWD1, EDC3, EDDM3B, EGLN3, EHD4, EIF2B2, EIF2S1, EIF3J, ERH, ESR2, ETFA, EXOC5, FAH, FAM81A, FBLN5, FBXO22, FCF1, FEM1B, FERMT2, FGF7, FNTB, FUT8, GABPB1, GABRB3, GALC, GANC, GARIN2, GLCE, GNG2, GOLGA5, GPHN, GPR176, GPR65, GPX2, GREM1, GSKIP, GTF2A1, GTF2A2, HACD3, HAUS2, HECTD1, HEXA, HMG20A, HYPK, IDH3A, IGF1R, INSM2, IREB2, IRF9, ISG20, JKAMP, JPH4, KCNK10, KCNK13, KLHL28, LRRC28, MAP2K1, MAPK1IP1L, MAX, MIA2, MIDEAS, MINAR1, MLH3, MNAT1, MORF4L1, MRPS11, MTHFS, NAA30, NEDD8, NEK9, NEO1, NGDN, NIPA2, NOVA1, NRDE2, NTRK3, OAZ2, OR4N2, OSGEP, OTX2, PAK6, PAPOLA, PARP2, PAX9, PCLAF, PCNX1, PDE8A, PDIA3, PIAS1, PIP4P1, PLCB2, PLEKHO2, PNP, POMT2, PPIB, PPP2R5E, PRMT5, PSEN1, PSMA3, PSMA4, PSMA6, PSMB5, PSMC1, PSME2, PTGER2, RAB11A, RAB27A, RAB8B, RASL12, RBM23, RDH12, RGMA, RGS6, RHOJ, RMDN3, RNASE4, RNASE6, RPS27L, RSL24D1, SART3, SAV1, SCAMP2, SCG3, SCG5, SEC23A, SECISBP2L, SELENOS, SEMA7A, SERPINA3, SETD3, SIPA1L1, SKIC8, SLC25A21, SLC39A9, SLC7A8, SLCO3A1, SMAD3, SNAP23, SNAPC1, SNRPA1, SNRPN, SNX1, SORD, SOS2, SPRED1, SRP54, STARD5, STXBP6, SUSD6, SV2B, SYNJ2BP, TDP1, TGFB3, THTPA, TIPE3, TMED3, TMEM229B, TMEM87A, TMOD2, TMOD3, TOX4, TPPP2, TRAPPC6B, TRIP4, TSHR, TSPAN3, TTC23, TTC8, UBE3A, UBR7, UNC45A, UNC79, USP3, USP8, VASH1, VIPAS39, VPS18, VPS39, VRK1, VTI1B, WDR20, ZBTB25, ZBTB42, ZC3H14, ZFAND6, ZNF592, ZNF609
